Paper: PMC9119677
Gene lists read by software from the paper's tables and supplementary files (Rummagene). Names were converted to human gene symbols, whatever the organism studied; row order is not kept.

Column: elife-74549-fig2-data1.docx-11-Cycle_Nr
Caption: Raw data for reactivation of wild-type and mutant PTPN22
Genes (18): F8 ATP5PF F12 F9 F11 F5 RLN2 GPANK1 CLIC1 BAG6 WHR1 MSH5 F3 C6orf47 PRB3 F2 F7 F10

Column: elife-74549-fig1-data5.docx-3-Cycle_Nr; elife-74549-fig1-data5.docx-5-Cycle_Nr; elife-74549-fig1-data5.docx-7-Cycle_Nr
Caption: Raw data for comparison of PTPN22 activity between wild-type and mutant after H2O2 treatment in the presence of reducing systems
Genes (14): C9 C6 C12orf57 UBA7 MAB21L3 DIO3 CENPX C2 ACKR2 C3 C5 C7 DIO2 C4A

Column: elife-74549-fig1-data2.docx-3-Cycle_Nr; elife-74549-fig1-data2.docx-4-Cycle_Nr; elife-74549-fig1-data2.docx-5-Cycle_Nr; elife-74549-fig1-data4.docx-7-Cycle_Nr; elife-74549-fig1-data4.docx-10-Cycle_Nr; and 1 more
Caption: Raw data for PTPN22 activity after H2O2 treatment
Genes (9): C7 DIO2 C6 C9 C4A C5 C12orf57 C2 C3

Column: elife-74549-fig1-data1.docx-0-Unnamed_0
Caption: Raw data for catalytic activity of wild-type and mutant PTPN22
Genes (21): F3 F10 CLIC1 HMX1 F9 F12 F2 RLN2 ATP5PF F8 BAG6 F7 MSH5 WHR1 F5 PRB3 H1-0 GPANK1 HSPB8 F11 C6orf47

Column: elife-74549-supp2.docx-0-Marker
Caption: 4–6 hr at 37°C prior to fixation, permeabilization, and staining. Antibodies are listed in **Supplementary file 2**  Antibody list
Genes (7): PTPRC SELL CD44 CD69 ITGAE CD4 FOXP3

Column: elife-74549-fig1-data4.docx-16-Cycle_Nr
Caption: Raw data for comparison of PTPN22 activity between wild-type and mutant after H2O2 treatment
Genes (10): F3 F2 F11 F5 F9 F12 F8 F10 F7 ATP5PF

Column: elife-74549-fig1-data3.docx-31-Unnamed_0; elife-74549-fig1-data3.docx-35-Unnamed_0
Caption: Raw data for PTPN22 activity after H2O2 treatment with and without bicarbonate
Genes (8): C7 C3 C9 C4A C6 C5 C2 C12orf57
